Paper: PMC7979916
Gene lists read by software from the paper's tables and supplementary files (Rummagene). Names were converted to human gene symbols, whatever the organism studied; row order is not kept.

Column: 41598_2021_Article_86097.nxml--Genes
Caption: However, the combinatorial sensitivity and specificity values were lower than some individual genes (Table **4**)  Detailed characteristics of ROC curvesOXTRFOSITPR1RCAN1CAMK2DCACNA2Dlnc_TNS1lnc_FOXF1lnc_MTX2lnc_ZFP161All genes
Genes (6): CACNA2D2, CAMK2D, FOS, ITPR1, OXTR, RCAN1
